Gene lists read by software from the paper's tables and supplementary files (Rummagene). Names were converted to human gene symbols, whatever the organism studied; row order is not kept.

Genes (11): CCL2 CCL20 CCL4 CCL7 CXCL1 CXCL10 CXCL2 CXCL9 IL6 SELE SELP
Column: v1.xml-Table_II-Gene

Paper: PMC3934009
